Paper: PMC8188852
Gene lists read by software from the paper's tables and supplementary files (Rummagene). Names were converted to human gene symbols, whatever the organism studied; row order is not kept.

Column: fphys-12-676782.nxml--Gene_name
Caption: al., 2017; Jacovas et al., 2018, and AIMP1 in Ethiopians (Scheinfeldt et al., 2012). **Table 1**  Inflammation-related genes identified as top candidates showing signals of evolutionary selection in high-altitude human populationsIL6TNFIL1AIL1BHMOX2NOS1NOS2NOS3BRINP3CLCHLA-DQB1AIMP1PPARATGFBR3
Genes (14): AIMP1, BRINP3, CLC, HLA-DQB1, HMOX2, IL1A, IL1B, IL6, NOS1, NOS2, NOS3, PPARA, TGFBR3, TNF
